Gene lists read by software from the paper's tables and supplementary files (Rummagene). Names were converted to human gene symbols, whatever the organism studied; row order is not kept.

Genes (13): APP SORCS3 KIF21B DUSP6 BDNF SORCS2 NUAK1 FOXP2 SEMA6D ST3GAL3 SNAP25 MEF2C FOXP1
Column: neurosci-06-00097.nxml-Table_2-Gene

Paper: PMC12550898
